Paper: PMC10877826
Source: Rummagene, which extracts columns of genes from supplementary tables. Genes are given as human symbols even where the study used another organism, and not in the table's order.

Column: 12967_2023_4838_MOESM1_ESM.docx-0-Markers
Genes (11): MPO, CD8A, NCAM1, HAVCR2, CD274, CTLA4, FOXP3, CD4, CD68, LAG3, IDO1
